Paper: PMC11287746
Source: Rummagene, which extracts columns of genes from supplementary tables. Genes are given as human symbols even where the study used another organism, and not in the table's order.

Column: ol4c01929_si_001.pdf-12-O1
Genes (8): C12orf57 C2 C3 C4A C5 C6 C7 C9

Column: ol4c01929_si_001.pdf-13-O1
Genes (6): C12orf57 C3 C4A C5 C6 C7

Column: ol4c01929_si_001.pdf-13-C7
Genes (7): C2 C3 C4A C5 C6 C7 C9

Column: ol4c01929_si_001.pdf-13-C8
Genes (7): BBS9 C12orf57 C7 C9 NUCLEOLIN PLAC8 TBL1XR1

Column: ol4c01929_si_001.pdf-14-D
Genes (7): C12orf57 C2 C3 C4A C5 C6 C9
